Source: Rummagene, which extracts columns of genes from supplementary tables. Genes are given as human symbols even where the study used another organism, and not in the table's order.

Genes (11): CX3CL1, GTSE1, IMPA2, MGST1, MRPS30, NCF4, NKD1, PHGDH, SFRP4, TBX3, ZNF492
Column: 41419_2023_5908_MOESM12_ESM.xlsx-All_gene_lists_GMT_13-Unnamed_175
Caption: 2.0-fold change (fc) and adjusted FDR of p < 0.05 (Fig. S1B and Table **S3**)  Table S3

Genes (12): CDHR3, COL4A3, CX3CL1, DCPH1, FABP5, FOXC1, KNDC1, LAX1, LRG1, MCM2, NDP, VAV3
Column: 41419_2023_5908_MOESM12_ESM.xlsx-All_gene_lists_GMT_13-Unnamed_176
Caption: 2.0-fold change (fc) and adjusted FDR of p < 0.05 (Fig. S1B and Table **S3**)  Table S3

Genes (11): ARNT2, DNAJC22, FOXM1, KRT7, LMX1B, NNMT, PIEZO2, RARRES1, RNF150, THBS4, ZBP1
Column: 41419_2023_5908_MOESM12_ESM.xlsx-All_gene_lists_GMT_13-Unnamed_177
Caption: 2.0-fold change (fc) and adjusted FDR of p < 0.05 (Fig. S1B and Table **S3**)  Table S3

Genes (11): CDCA8, EPHA3, FAT2, FGFR2, MFGE8, NPNT, PCDH19, SLAMF8, SLC6A16, TPSB2, XIRP1
Column: 41419_2023_5908_MOESM12_ESM.xlsx-All_gene_lists_GMT_13-Unnamed_178
Caption: 2.0-fold change (fc) and adjusted FDR of p < 0.05 (Fig. S1B and Table **S3**)  Table S3

Genes (12): DCHS1, DEPDC1, DNAH7, GPRIN2, GREB1L, KCNJ11, LOC102724560, NRG1, PLIN1, TBC1D30, TROAP, ZNF572
Column: 41419_2023_5908_MOESM12_ESM.xlsx-All_gene_lists_GMT_13-Unnamed_179
Caption: 2.0-fold change (fc) and adjusted FDR of p < 0.05 (Fig. S1B and Table **S3**)  Table S3

Genes (13): ADM, CD79A, DNAJC22, GRID1, HEPACAM2, IL33R, MPP2, PLEKHF1, PRRG3, PTGER3, RNF182, SLC29A4, ZNF165
Column: 41419_2023_5908_MOESM12_ESM.xlsx-All_gene_lists_GMT_13-Unnamed_180
Caption: 2.0-fold change (fc) and adjusted FDR of p < 0.05 (Fig. S1B and Table **S3**)  Table S3

Genes (12): AURKB, B3GNT5, DZIP1, KCNK15, MYEF2, PROX1, SEPTIN3, SLC40A1, SOWAHA, TAF4B, XIRP1, ZNF214
Column: 41419_2023_5908_MOESM12_ESM.xlsx-All_gene_lists_GMT_13-Unnamed_181
Caption: 2.0-fold change (fc) and adjusted FDR of p < 0.05 (Fig. S1B and Table **S3**)  Table S3

Genes (12): ADAM33, C12orf60, C5orf46, CA9, CHST1, GPRIN2, MYB, SCD, SFRP2, SLC16A6, TNFAIP3, VIPR1
Column: 41419_2023_5908_MOESM12_ESM.xlsx-All_gene_lists_GMT_13-Unnamed_182
Caption: 2.0-fold change (fc) and adjusted FDR of p < 0.05 (Fig. S1B and Table **S3**)  Table S3

Genes (11): AQP5, CHST1, DSG2, EFCAB6, ELN, KLRG2, LDB2, LY6K, MED12L, PHYHD1, SLC27A2
Column: 41419_2023_5908_MOESM12_ESM.xlsx-All_gene_lists_GMT_13-Unnamed_183
Caption: 2.0-fold change (fc) and adjusted FDR of p < 0.05 (Fig. S1B and Table **S3**)  Table S3

Genes (13): ANXA3, ATAD2, CHRNA3, CMBL, CTAGE9, DEGS2, DOK7, FAM234B, RERG, SCN3A, SHISA6, SLC4A11, TRAF1
Column: 41419_2023_5908_MOESM12_ESM.xlsx-All_gene_lists_GMT_13-Unnamed_184
Caption: 2.0-fold change (fc) and adjusted FDR of p < 0.05 (Fig. S1B and Table **S3**)  Table S3

Genes (13): BCAS1, BLM, CEP126, GPR160, PAX9, PHGDH, PLEKHG7, PPM1J, ROR1, SLC2A12, SLC4A11, TBX3, TSPYL2
Column: 41419_2023_5908_MOESM12_ESM.xlsx-All_gene_lists_GMT_13-Unnamed_185
Caption: 2.0-fold change (fc) and adjusted FDR of p < 0.05 (Fig. S1B and Table **S3**)  Table S3

Genes (13): ACTA2, BATF2, CACNA1D, CFAP46, CRYBG2, DTX1, FRMD3, KIF11, LMX1B, PLEKHG7, RARRES1, RBM11, TRIL
Column: 41419_2023_5908_MOESM12_ESM.xlsx-All_gene_lists_GMT_13-Unnamed_186
Caption: 2.0-fold change (fc) and adjusted FDR of p < 0.05 (Fig. S1B and Table **S3**)  Table S3

Genes (12): ADAMTS10, ADIRF, CAPN6, CDC7, IL17RE, KSR2, NCAM2, NETO2, ODC1, SELP, SLAMF7, TSPAN13
Column: 41419_2023_5908_MOESM12_ESM.xlsx-All_gene_lists_GMT_13-Unnamed_187
Caption: 2.0-fold change (fc) and adjusted FDR of p < 0.05 (Fig. S1B and Table **S3**)  Table S3

Genes (12): ADCY5, ANP32E, ATP7B, CDC6, CENPN, HPN, MLPH, NR4A3, PLA2G2D, RASD2, SIAH2, WAS
Column: 41419_2023_5908_MOESM12_ESM.xlsx-All_gene_lists_GMT_13-Unnamed_188
Caption: 2.0-fold change (fc) and adjusted FDR of p < 0.05 (Fig. S1B and Table **S3**)  Table S3

Genes (12): B3GNT5, CD3G, H3C10, HDC, KCNQ4, LRRC49, NR2E3, PFDN2, PLK4, RGL3, SEMA3D, TNFRSF10D
Column: 41419_2023_5908_MOESM12_ESM.xlsx-All_gene_lists_GMT_13-Unnamed_189
Caption: 2.0-fold change (fc) and adjusted FDR of p < 0.05 (Fig. S1B and Table **S3**)  Table S3

Genes (11): ADAMTS9, AZGP1, CA9, CAPN6, CCNO, CMYA5, DUSP4, H2AC21, HSD17B2, TMEM184A, YBX1
Column: 41419_2023_5908_MOESM12_ESM.xlsx-All_gene_lists_GMT_13-Unnamed_190
Caption: 2.0-fold change (fc) and adjusted FDR of p < 0.05 (Fig. S1B and Table **S3**)  Table S3

Genes (12): AQP5, DZIP1, GSTM3, INAVA, JAM2, MEDAG, MYZAP, PKIB, SCNN1B, TNIK, TPSB2, UHRF1
Column: 41419_2023_5908_MOESM12_ESM.xlsx-All_gene_lists_GMT_13-Unnamed_191
Caption: 2.0-fold change (fc) and adjusted FDR of p < 0.05 (Fig. S1B and Table **S3**)  Table S3

Genes (12): ANXA3, BATF3, CBLC, CX3CR1, H3C6, LFNG, LIPG, LYN, PCDHGB1, SCN7A, STIL, TLL1
Column: 41419_2023_5908_MOESM12_ESM.xlsx-All_gene_lists_GMT_13-Unnamed_192
Caption: 2.0-fold change (fc) and adjusted FDR of p < 0.05 (Fig. S1B and Table **S3**)  Table S3

Genes (12): CAP2, CDH5, CDT1, IL33R, KCND3, NHERF1, NR4A2, NXPH4, PRRG1, RND1, SCNN1G, SLC2A12
Column: 41419_2023_5908_MOESM12_ESM.xlsx-All_gene_lists_GMT_13-Unnamed_193
Caption: 2.0-fold change (fc) and adjusted FDR of p < 0.05 (Fig. S1B and Table **S3**)  Table S3

Genes (12): ABAT, ARHGAP25, ATL2, CADM2, KCNK15, KCNK3, MLLT6, MYCN, PIF1, PREX1, RASAL1, SVEP1
Column: 41419_2023_5908_MOESM12_ESM.xlsx-All_gene_lists_GMT_13-Unnamed_194
Caption: 2.0-fold change (fc) and adjusted FDR of p < 0.05 (Fig. S1B and Table **S3**)  Table S3

Genes (11): AQP9, C9orf152, CABP4, CDKN2B, CENPI, CRYBG2, GCOM1, IGF2, IL2RG, NALCN, PLCB2
Column: 41419_2023_5908_MOESM12_ESM.xlsx-All_gene_lists_GMT_13-Unnamed_195
Caption: 2.0-fold change (fc) and adjusted FDR of p < 0.05 (Fig. S1B and Table **S3**)  Table S3

Genes (12): ANXA9, C9orf40, CBS, CCDC40, CD8A, COL4A6, DEGS2, FLNC, LGR6, MYCN, PLEKHA4, SHCBP1
Column: 41419_2023_5908_MOESM12_ESM.xlsx-All_gene_lists_GMT_13-Unnamed_196
Caption: 2.0-fold change (fc) and adjusted FDR of p < 0.05 (Fig. S1B and Table **S3**)  Table S3

Genes (13): C1orf21, C1orf226, CLU, EGR1, ITPRID1, MOB3B, PNPLA7, POU6F1, SLC27A6, TMEM97, TOP2A, ZNF703, ZNF724
Column: 41419_2023_5908_MOESM12_ESM.xlsx-All_gene_lists_GMT_13-Unnamed_197
Caption: 2.0-fold change (fc) and adjusted FDR of p < 0.05 (Fig. S1B and Table **S3**)  Table S3

Genes (10): EBF2, ERVV-1, GINS2, IGSF10, LMO3, SAA1, SHROOM1, THNSL1, TPSG1, ZMYND10
Column: 41419_2023_5908_MOESM12_ESM.xlsx-All_gene_lists_GMT_13-Unnamed_198
Caption: 2.0-fold change (fc) and adjusted FDR of p < 0.05 (Fig. S1B and Table **S3**)  Table S3

Genes (12): CDCA7, CHRM3, CREB3L4, FAM111B, GALNT16, HMGB2, NCF1, OPTN, RETREG1, SPATA46, STEAP2, TMEM45B
Column: 41419_2023_5908_MOESM12_ESM.xlsx-All_gene_lists_GMT_13-Unnamed_199
Caption: 2.0-fold change (fc) and adjusted FDR of p < 0.05 (Fig. S1B and Table **S3**)  Table S3

Genes (10): CFAP46, CNTNAP3B, CXXC4, GPR158, NBPF6, PAK3, PPP1R1A, SGO2, SPHK1, TMEM117
Column: 41419_2023_5908_MOESM12_ESM.xlsx-All_gene_lists_GMT_13-Unnamed_200
Caption: 2.0-fold change (fc) and adjusted FDR of p < 0.05 (Fig. S1B and Table **S3**)  Table S3

Genes (11): CCL21, CTLA4, CXCL2, JAKMIP3, ORMDL3, RAVER2, RIPOR3, SGK3, SLC25A48, SPRY2, TCIM
Column: 41419_2023_5908_MOESM12_ESM.xlsx-All_gene_lists_GMT_13-Unnamed_201
Caption: 2.0-fold change (fc) and adjusted FDR of p < 0.05 (Fig. S1B and Table **S3**)  Table S3

Genes (13): ARHGEF38, BNIPL, DGKG, GALNT14, GNLY, IL6ST, IQCN, NR2E3, POLR3G, PPP1R1A, RMI2, SLC26A7, SRPK3
Column: 41419_2023_5908_MOESM12_ESM.xlsx-All_gene_lists_GMT_13-Unnamed_202
Caption: 2.0-fold change (fc) and adjusted FDR of p < 0.05 (Fig. S1B and Table **S3**)  Table S3

Genes (13): CCR5, DCHS2, EDARADD, GARIN6, LAMB3, LASP1, MFAP4, MOGAT2, OGFRL1, PEAR1, PHF21B, RACGAP1, SLAMF6
Column: 41419_2023_5908_MOESM12_ESM.xlsx-All_gene_lists_GMT_13-Unnamed_203
Caption: 2.0-fold change (fc) and adjusted FDR of p < 0.05 (Fig. S1B and Table **S3**)  Table S3

Genes (13): ANKRD29, CCR2, COL9A3, DNAH5, GNA14, KIF20B, NETO1, PROB1, RBBP8, SCNN1B, SHE, SLC60A1, SPTBN4
Column: 41419_2023_5908_MOESM12_ESM.xlsx-All_gene_lists_GMT_13-Unnamed_204
Caption: 2.0-fold change (fc) and adjusted FDR of p < 0.05 (Fig. S1B and Table **S3**)  Table S3

Genes (12): CENPH, CNTNAP3, CYP4F12, ENPP5, FES, ICOS, ITIH6, NRK, PDZD4, SFT2D2, SLC26A7, TM4SF1
Column: 41419_2023_5908_MOESM12_ESM.xlsx-All_gene_lists_GMT_13-Unnamed_205
Caption: 2.0-fold change (fc) and adjusted FDR of p < 0.05 (Fig. S1B and Table **S3**)  Table S3

Genes (13): ARSG, C17orf58, CCR2, CD2, CLGN, MPPED2, PAPSS1, PARD6B, PCDHGB1, PLEKHG1, SMC4, TNIP3, ZNF662
Column: 41419_2023_5908_MOESM12_ESM.xlsx-All_gene_lists_GMT_13-Unnamed_206
Caption: 2.0-fold change (fc) and adjusted FDR of p < 0.05 (Fig. S1B and Table **S3**)  Table S3

Genes (11): DLEU7, EML5, GK3, HPGD, ITIH5, KLHDC9, MGST1, RASAL1, TPSAB1, TRIM3, ZWINT
Column: 41419_2023_5908_MOESM12_ESM.xlsx-All_gene_lists_GMT_13-Unnamed_207
Caption: 2.0-fold change (fc) and adjusted FDR of p < 0.05 (Fig. S1B and Table **S3**)  Table S3

Genes (12): AQP9, CNTNAP3B, KLRD1, PEX11A, PTGS2, REEP6, RIPOR2, SLC19A2, THSD1, TRIM2, WDHD1, ZBP1
Column: 41419_2023_5908_MOESM12_ESM.xlsx-All_gene_lists_GMT_13-Unnamed_208
Caption: 2.0-fold change (fc) and adjusted FDR of p < 0.05 (Fig. S1B and Table **S3**)  Table S3

Genes (12): ABAT, AMY2B, CBS, DSG1, FEN1, IFFO2, MMRN1, RYR2, SPMIP5, TNIP3, TSPYL5, ZNF92
Column: 41419_2023_5908_MOESM12_ESM.xlsx-All_gene_lists_GMT_13-Unnamed_209
Caption: 2.0-fold change (fc) and adjusted FDR of p < 0.05 (Fig. S1B and Table **S3**)  Table S3

Genes (12): DHFR, EML5, GSTP1, LMO3, PODN, QDPR, REEP1, SLC2A10, SLC39A6, SLC6A17, TAMALIN, TRABD2B
Column: 41419_2023_5908_MOESM12_ESM.xlsx-All_gene_lists_GMT_13-Unnamed_210
Caption: 2.0-fold change (fc) and adjusted FDR of p < 0.05 (Fig. S1B and Table **S3**)  Table S3

Genes (12): CDC20, CDCA7, CIT, CPA3, DNAJC22, GRAMD2A, MACIR, PRELP, RYR3, SCARF2, SLAMF8, TMEM86A
Column: 41419_2023_5908_MOESM12_ESM.xlsx-All_gene_lists_GMT_13-Unnamed_211
Caption: 2.0-fold change (fc) and adjusted FDR of p < 0.05 (Fig. S1B and Table **S3**)  Table S3

Genes (10): AKR7A3, BIRC3, CENPK, GPR158, LAMP5, NTN4, OR1C1, SERHL2, STAB1, ZNF695
Column: 41419_2023_5908_MOESM12_ESM.xlsx-All_gene_lists_GMT_13-Unnamed_212
Caption: 2.0-fold change (fc) and adjusted FDR of p < 0.05 (Fig. S1B and Table **S3**)  Table S3

Genes (11): ADGRE5, C1orf115, C5AR2, FCGBP, GNLY, ITGB8, KCNG1, NOS1AP, RASEF, SLC16A14, WDR76
Column: 41419_2023_5908_MOESM12_ESM.xlsx-All_gene_lists_GMT_13-Unnamed_213
Caption: 2.0-fold change (fc) and adjusted FDR of p < 0.05 (Fig. S1B and Table **S3**)  Table S3

Genes (12): COL9A3, CTTNBP2, ELOVL5, GALNT13, HMCN2, IFI44, KCNH1, MSX2, NPDC1, PCNA, SOBP, TCAP
Column: 41419_2023_5908_MOESM12_ESM.xlsx-All_gene_lists_GMT_13-Unnamed_214
Caption: 2.0-fold change (fc) and adjusted FDR of p < 0.05 (Fig. S1B and Table **S3**)  Table S3

Genes (12): ABCA9, ABI3BP, AIM2, CCDC169, CPAMD8, EGFLAM, IRX5, SMOC1, SYT17, TCF19, VMA12, WDR17
Column: 41419_2023_5908_MOESM12_ESM.xlsx-All_gene_lists_GMT_13-Unnamed_215
Caption: 2.0-fold change (fc) and adjusted FDR of p < 0.05 (Fig. S1B and Table **S3**)  Table S3

Genes (10): ARHGAP11B, DBNDD2, FAT3, MGST1, PRR11, RGS11, SLC46A1, STARD8, ZNF608, ZNF703
Column: 41419_2023_5908_MOESM12_ESM.xlsx-All_gene_lists_GMT_13-Unnamed_216
Caption: 2.0-fold change (fc) and adjusted FDR of p < 0.05 (Fig. S1B and Table **S3**)  Table S3

Genes (12): ARHGEF15, CHST9, COX6C, GATA3, GLDC, H3C15, HELLS, IL2RB, LDLRAD3, LRP4, PXMP4, TPSG1
Column: 41419_2023_5908_MOESM12_ESM.xlsx-All_gene_lists_GMT_13-Unnamed_217
Caption: 2.0-fold change (fc) and adjusted FDR of p < 0.05 (Fig. S1B and Table **S3**)  Table S3

Genes (12): CX3CL1, GPRIN2, H2AZ1, NLRP1, PTGDS, SERPINE1, SFRP4, SPATA46, SPOCK2, TEX9, TSPAN1, ZNF165
Column: 41419_2023_5908_MOESM12_ESM.xlsx-All_gene_lists_GMT_13-Unnamed_218
Caption: 2.0-fold change (fc) and adjusted FDR of p < 0.05 (Fig. S1B and Table **S3**)  Table S3

Genes (12): ABCC3, ADCYAP1, AP3B2, ASB13, CENPF, DENND2C, FRMPD2, KIF21A, KLRK1, NDP, NEURL1, ZNF467
Column: 41419_2023_5908_MOESM12_ESM.xlsx-All_gene_lists_GMT_13-Unnamed_219
Caption: 2.0-fold change (fc) and adjusted FDR of p < 0.05 (Fig. S1B and Table **S3**)  Table S3

Genes (12): CHAD, CYTIP, EGFL7, GAS2L3, IGSF21, MED1, NUDT12, PIEZO2, PROB1, SAA2, SLC25A29, ZBP1
Column: 41419_2023_5908_MOESM12_ESM.xlsx-All_gene_lists_GMT_13-Unnamed_220
Caption: 2.0-fold change (fc) and adjusted FDR of p < 0.05 (Fig. S1B and Table **S3**)  Table S3

Genes (12): DSG1, H3C10, HDAC11, LY6K, MAPK8IP2, MYBL2, PARPBP, PCDHA11, PDE11A, PHF12, RIPK4, SH2D3C
Column: 41419_2023_5908_MOESM12_ESM.xlsx-All_gene_lists_GMT_13-Unnamed_221
Caption: 2.0-fold change (fc) and adjusted FDR of p < 0.05 (Fig. S1B and Table **S3**)  Table S3

Genes (12): BAIAP3, CILP, PDE2A, RHOB, RMND1, SEMA6D, SHANK3, SLC4A11, SLC6A17, TCAP, TIMELESS, TMEM40
Column: 41419_2023_5908_MOESM12_ESM.xlsx-All_gene_lists_GMT_13-Unnamed_222
Caption: 2.0-fold change (fc) and adjusted FDR of p < 0.05 (Fig. S1B and Table **S3**)  Table S3

Genes (10): CXXC5, CYB5A, GREB1L, H3C2, ITGB8, MDGA2, RAI2, SCARA5, SPIB, UTP14C
Column: 41419_2023_5908_MOESM12_ESM.xlsx-All_gene_lists_GMT_13-Unnamed_223
Caption: 2.0-fold change (fc) and adjusted FDR of p < 0.05 (Fig. S1B and Table **S3**)  Table S3

Genes (11): BIRC5, BNC1, CACNA1G, CYP27C1, HEPACAM2, PARD6B, PDE7B, SP6, TMEM63C, UGCG, ZMAT1
Column: 41419_2023_5908_MOESM12_ESM.xlsx-All_gene_lists_GMT_13-Unnamed_224
Caption: 2.0-fold change (fc) and adjusted FDR of p < 0.05 (Fig. S1B and Table **S3**)  Table S3

Genes (10): BATF2, CACNA1F, CHST9, GALNT13, IFIT3, OMD, OR56B1, STS, TBC1D9, VSIR
Column: 41419_2023_5908_MOESM12_ESM.xlsx-All_gene_lists_GMT_13-Unnamed_225
Caption: 2.0-fold change (fc) and adjusted FDR of p < 0.05 (Fig. S1B and Table **S3**)  Table S3

Genes (10): CD96, CDCA2, GXYLT2, LRRC75B, MOCS1, RBM20, RPL19, SMOC1, SOWAHA, WWP1
Column: 41419_2023_5908_MOESM12_ESM.xlsx-All_gene_lists_GMT_13-Unnamed_226
Caption: 2.0-fold change (fc) and adjusted FDR of p < 0.05 (Fig. S1B and Table **S3**)  Table S3

Genes (9): HGD, LARGE2, RSPH1, SMOC2, TNNT2, TRPV3, TSC22D3, TTC23, ZNF516
Column: 41419_2023_5908_MOESM12_ESM.xlsx-All_gene_lists_GMT_13-Unnamed_227
Caption: 2.0-fold change (fc) and adjusted FDR of p < 0.05 (Fig. S1B and Table **S3**)  Table S3

Genes (11): ADGRB2, CDYL2, CPEB2, ERG, FAM171A1, FMOD, GPRIN2, IL17RE, IL2RB, MYB, SPATA6L
Column: 41419_2023_5908_MOESM12_ESM.xlsx-All_gene_lists_GMT_13-Unnamed_228
Caption: 2.0-fold change (fc) and adjusted FDR of p < 0.05 (Fig. S1B and Table **S3**)  Table S3

Genes (11): ADGRG6, ADM, DIPK2B, DNAH12, FST, GALNT7, GDF15, KCNQ5, KCTD3, PTPRN2, SLCO5A1
Column: 41419_2023_5908_MOESM12_ESM.xlsx-All_gene_lists_GMT_13-Unnamed_229
Caption: 2.0-fold change (fc) and adjusted FDR of p < 0.05 (Fig. S1B and Table **S3**)  Table S3

Genes (11): BCL11B, C14orf132, C5AR2, CCN1, CSF2RA, HRK, PROX1, RSAD2, SLC16A2, SLC27A2, TXNDC16
Column: 41419_2023_5908_MOESM12_ESM.xlsx-All_gene_lists_GMT_13-Unnamed_230
Caption: 2.0-fold change (fc) and adjusted FDR of p < 0.05 (Fig. S1B and Table **S3**)  Table S3

Genes (11): ADD2, CNN2, DNAAF1, DPT, KIF14, NETO2, NTRK2, SAA2, SNX24, STEAP3, TANC2
Column: 41419_2023_5908_MOESM12_ESM.xlsx-All_gene_lists_GMT_13-Unnamed_231
Caption: 2.0-fold change (fc) and adjusted FDR of p < 0.05 (Fig. S1B and Table **S3**)  Table S3

Genes (10): AK5, ANLN, CDC6, ELAPOR1, FAM216B, HPX, KIT, LY6K, MPP3, TNFRSF1B
Column: 41419_2023_5908_MOESM12_ESM.xlsx-All_gene_lists_GMT_13-Unnamed_232
Caption: 2.0-fold change (fc) and adjusted FDR of p < 0.05 (Fig. S1B and Table **S3**)  Table S3

Genes (10): ACKR1, ADTRP, ARHGAP4, EFCAB12, H3C7, HILPDA, KCTD14, RGS11, TMEM45B, TTK
Column: 41419_2023_5908_MOESM12_ESM.xlsx-All_gene_lists_GMT_13-Unnamed_233
Caption: 2.0-fold change (fc) and adjusted FDR of p < 0.05 (Fig. S1B and Table **S3**)  Table S3

Genes (10): ABLIM3, COX6C, KIT, MAML2, MED1, PGM5, PRR15, RAB17, RASD2, SUSD2
Column: 41419_2023_5908_MOESM12_ESM.xlsx-All_gene_lists_GMT_13-Unnamed_234
Caption: 2.0-fold change (fc) and adjusted FDR of p < 0.05 (Fig. S1B and Table **S3**)  Table S3

Genes (9): CRIP2, CYP4B1, HRNR, KCNQ4, MMP15, NEURL1, REPS2, RIPK4, SLC4A11
Column: 41419_2023_5908_MOESM12_ESM.xlsx-All_gene_lists_GMT_13-Unnamed_235
Caption: 2.0-fold change (fc) and adjusted FDR of p < 0.05 (Fig. S1B and Table **S3**)  Table S3

Genes (9): AMPH, CCN2, EPHB6, SH3TC1, SLC4A8, SPIB, TMEM40, TRMT9B, UCP2
Column: 41419_2023_5908_MOESM12_ESM.xlsx-All_gene_lists_GMT_13-Unnamed_236
Caption: 2.0-fold change (fc) and adjusted FDR of p < 0.05 (Fig. S1B and Table **S3**)  Table S3

Genes (10): ARID5A, CYP27C1, DOC2B, HSD17B2, IL21R, MDGA2, MEOX1, SLC24A2, TP53INP2, UNC5A
Column: 41419_2023_5908_MOESM12_ESM.xlsx-All_gene_lists_GMT_13-Unnamed_237
Caption: 2.0-fold change (fc) and adjusted FDR of p < 0.05 (Fig. S1B and Table **S3**)  Table S3

Genes (10): BAIAP3, CSTA, DOK7, FAM174B, GRIA4, HR, PLA2G7, RGMA, SLC9A9, TPO
Column: 41419_2023_5908_MOESM12_ESM.xlsx-All_gene_lists_GMT_13-Unnamed_238
Caption: 2.0-fold change (fc) and adjusted FDR of p < 0.05 (Fig. S1B and Table **S3**)  Table S3

Genes (10): CEP55, CHST6, ESRRG, FHL1, GALNT10, H1-1, MEOX2, PARVG, RPS6KA6, TRPV3
Column: 41419_2023_5908_MOESM12_ESM.xlsx-All_gene_lists_GMT_13-Unnamed_239
Caption: 2.0-fold change (fc) and adjusted FDR of p < 0.05 (Fig. S1B and Table **S3**)  Table S3

Genes (9): DAAM2, FAM107A, FZD4, IL17RE, INAVA, NME5, RPL23, SP6, TBX3
Column: 41419_2023_5908_MOESM12_ESM.xlsx-All_gene_lists_GMT_13-Unnamed_240
Caption: 2.0-fold change (fc) and adjusted FDR of p < 0.05 (Fig. S1B and Table **S3**)  Table S3

Genes (10): AIF1L, ARHGAP45, HEPHL1, HLF, HOXB2, LIPG, LRG1, OR56B1, SPATA18, TSPAN15
Column: 41419_2023_5908_MOESM12_ESM.xlsx-All_gene_lists_GMT_13-Unnamed_241
Caption: 2.0-fold change (fc) and adjusted FDR of p < 0.05 (Fig. S1B and Table **S3**)  Table S3

Genes (10): GNAO1, GYPC, HRK, LMX1B, NXPH4, OR13G1, RPL19, STK32B, WSB1, ZNF711
Column: 41419_2023_5908_MOESM12_ESM.xlsx-All_gene_lists_GMT_13-Unnamed_242
Caption: 2.0-fold change (fc) and adjusted FDR of p < 0.05 (Fig. S1B and Table **S3**)  Table S3

Genes (9): BIN1, CDK12, FIGN, GGH, HPN, TBC1D9, TNNT2, TUB, ZNF552
Column: 41419_2023_5908_MOESM12_ESM.xlsx-All_gene_lists_GMT_13-Unnamed_243
Caption: 2.0-fold change (fc) and adjusted FDR of p < 0.05 (Fig. S1B and Table **S3**)  Table S3

Genes (10): DEF6, GALNT3, GSTM2, HDC, LASP1NB, MET, RASD2, SLC38A11, SPRED2, SSTR2
Column: 41419_2023_5908_MOESM12_ESM.xlsx-All_gene_lists_GMT_13-Unnamed_244
Caption: 2.0-fold change (fc) and adjusted FDR of p < 0.05 (Fig. S1B and Table **S3**)  Table S3

Genes (8): APOBEC3B, KCNQ4, PCDHGB3, RAPGEFL1, RORB, STARD9, TPSB2, XKR9
Column: 41419_2023_5908_MOESM12_ESM.xlsx-All_gene_lists_GMT_13-Unnamed_245
Caption: 2.0-fold change (fc) and adjusted FDR of p < 0.05 (Fig. S1B and Table **S3**)  Table S3

Genes (6): CCR4, FLT4, GEM, MISP, PLIN1, VSTM2L
Column: 41419_2023_5908_MOESM12_ESM.xlsx-All_gene_lists_GMT_13-Unnamed_246
Caption: 2.0-fold change (fc) and adjusted FDR of p < 0.05 (Fig. S1B and Table **S3**)  Table S3

Genes (9): CD34, CX3CR1, DNAH3, DOC2A, HSD17B2, HSPB6, PLXNA4, PSMD3, ZBTB8B
Column: 41419_2023_5908_MOESM12_ESM.xlsx-All_gene_lists_GMT_13-Unnamed_247
Caption: 2.0-fold change (fc) and adjusted FDR of p < 0.05 (Fig. S1B and Table **S3**)  Table S3

Genes (8): ADGRB2, BTNL9, HR, IL33R, KLF5, LMNA, SLC7A5, UBXN10
Column: 41419_2023_5908_MOESM12_ESM.xlsx-All_gene_lists_GMT_13-Unnamed_248
Caption: 2.0-fold change (fc) and adjusted FDR of p < 0.05 (Fig. S1B and Table **S3**)  Table S3

Genes (9): ACADSB, ADGRG6, CHST6, DNAH1, GDF15, KCNK15, SRPX, TGFA, TRIM2
Column: 41419_2023_5908_MOESM12_ESM.xlsx-All_gene_lists_GMT_13-Unnamed_249
Caption: 2.0-fold change (fc) and adjusted FDR of p < 0.05 (Fig. S1B and Table **S3**)  Table S3

Genes (8): BCL11B, CABP4, GASK1A, HERC5, INAVA, INPP5J, PRR29, RYR2
Column: 41419_2023_5908_MOESM12_ESM.xlsx-All_gene_lists_GMT_13-Unnamed_250
Caption: 2.0-fold change (fc) and adjusted FDR of p < 0.05 (Fig. S1B and Table **S3**)  Table S3

Genes (8): ANKRD22, DUSP1, FAM111B, HMCN1, LIPG, LYPD6B, MCTP2, PIK3R5
Column: 41419_2023_5908_MOESM12_ESM.xlsx-All_gene_lists_GMT_13-Unnamed_251
Caption: 2.0-fold change (fc) and adjusted FDR of p < 0.05 (Fig. S1B and Table **S3**)  Table S3

Genes (8): CENPA, DEGS2, DNAAF1, FAT4, ITGB4, ITPRIP, KRT86, PLIN4
Column: 41419_2023_5908_MOESM12_ESM.xlsx-All_gene_lists_GMT_13-Unnamed_252
Caption: 2.0-fold change (fc) and adjusted FDR of p < 0.05 (Fig. S1B and Table **S3**)  Table S3

Genes (8): CIMAP3, DNALI1, KMO, MET, PDK4, RYR1, SP140, TRIP10
Column: 41419_2023_5908_MOESM12_ESM.xlsx-All_gene_lists_GMT_13-Unnamed_253
Caption: 2.0-fold change (fc) and adjusted FDR of p < 0.05 (Fig. S1B and Table **S3**)  Table S3

Genes (8): BCL2, CCR5, CFAP221, EGR1, ELMO1, KCNA1, PCDHGA4, TNFRSF9
Column: 41419_2023_5908_MOESM12_ESM.xlsx-All_gene_lists_GMT_13-Unnamed_254
Caption: 2.0-fold change (fc) and adjusted FDR of p < 0.05 (Fig. S1B and Table **S3**)  Table S3

Genes (9): APOBEC3B, BMAL2, CELSR2, DNAH6, FAM216B, SACK1E, ST8SIA1, SYNE3, TESMIN
Column: 41419_2023_5908_MOESM12_ESM.xlsx-All_gene_lists_GMT_13-Unnamed_255
Caption: 2.0-fold change (fc) and adjusted FDR of p < 0.05 (Fig. S1B and Table **S3**)  Table S3

Genes (8): ABLIM3, ACBD7, EFCC1, EVL, GNG7, IGSF10, PPP1R16B, SUSD2
Column: 41419_2023_5908_MOESM12_ESM.xlsx-All_gene_lists_GMT_13-Unnamed_256
Caption: 2.0-fold change (fc) and adjusted FDR of p < 0.05 (Fig. S1B and Table **S3**)  Table S3

Genes (8): BOC, CIMAP1B, IRS1, LAPTM4B, NGFR, POU2F3, ROPN1B, ZBTB8B
Column: 41419_2023_5908_MOESM12_ESM.xlsx-All_gene_lists_GMT_13-Unnamed_257
Caption: 2.0-fold change (fc) and adjusted FDR of p < 0.05 (Fig. S1B and Table **S3**)  Table S3

Genes (9): AMPH, IGDCC3, LRFN5, MAP3K5, MMP15, PAX9, PDE4B, SLC26A7, SLC35F3
Column: 41419_2023_5908_MOESM12_ESM.xlsx-All_gene_lists_GMT_13-Unnamed_258
Caption: 2.0-fold change (fc) and adjusted FDR of p < 0.05 (Fig. S1B and Table **S3**)  Table S3

Genes (9): C4orf50, CFAP46, CMPK2, FAM237B, GALNT15, GPRC5A, RGL1, TMOD1, ZYG11A
Column: 41419_2023_5908_MOESM12_ESM.xlsx-All_gene_lists_GMT_13-Unnamed_259
Caption: 2.0-fold change (fc) and adjusted FDR of p < 0.05 (Fig. S1B and Table **S3**)  Table S3

Genes (9): CCDC158, GPR17, HYCC1, IL21R, KIF5C, KLF5, OASL, TCIM, ULBP3
Column: 41419_2023_5908_MOESM12_ESM.xlsx-All_gene_lists_GMT_13-Unnamed_260
Caption: 2.0-fold change (fc) and adjusted FDR of p < 0.05 (Fig. S1B and Table **S3**)  Table S3

Genes (9): CCDC8, CCDC80, CSTA, FBXL20, GRIN1, KCNAB2, KLRD1, NCAM2, TGFA
Column: 41419_2023_5908_MOESM12_ESM.xlsx-All_gene_lists_GMT_13-Unnamed_261
Caption: 2.0-fold change (fc) and adjusted FDR of p < 0.05 (Fig. S1B and Table **S3**)  Table S3

Genes (9): ADCY5, ADGRD1, AKNA, DLGAP5, IGF1R, ITPRID1, PLEKHB1, PLEKHD1, SLC16A10
Column: 41419_2023_5908_MOESM12_ESM.xlsx-All_gene_lists_GMT_13-Unnamed_262
Caption: 2.0-fold change (fc) and adjusted FDR of p < 0.05 (Fig. S1B and Table **S3**)  Table S3

Genes (8): H1-1, NME5, NR2E3, RIN3, SLC12A1, SYTL2, TNIP3, TPPP3
Column: 41419_2023_5908_MOESM12_ESM.xlsx-All_gene_lists_GMT_13-Unnamed_263
Caption: 2.0-fold change (fc) and adjusted FDR of p < 0.05 (Fig. S1B and Table **S3**)  Table S3

Genes (7): EGR2, LOXL4, RNF183, RPL23, STK32B, TACSTD2, TSPYL5
Column: 41419_2023_5908_MOESM12_ESM.xlsx-All_gene_lists_GMT_13-Unnamed_264
Caption: 2.0-fold change (fc) and adjusted FDR of p < 0.05 (Fig. S1B and Table **S3**)  Table S3

Genes (8): AIF1L, AKR1E2, ATOH8, CELSR1, DUSP4, GRIN2A, GSTP1, ZNF552
Column: 41419_2023_5908_MOESM12_ESM.xlsx-All_gene_lists_GMT_13-Unnamed_265
Caption: 2.0-fold change (fc) and adjusted FDR of p < 0.05 (Fig. S1B and Table **S3**)  Table S3

Genes (8): BMAL2, CDC20, GATA2, IRX1, KLHL29, RELN, SEL1L3, SSC5D
Column: 41419_2023_5908_MOESM12_ESM.xlsx-All_gene_lists_GMT_13-Unnamed_266
Caption: 2.0-fold change (fc) and adjusted FDR of p < 0.05 (Fig. S1B and Table **S3**)  Table S3

Genes (9): ACBD7, ANGPTL4, DMD, DOC2A, DSC2, IGFBPL1, INPP1, MFAP4, TUBA3D
Column: 41419_2023_5908_MOESM12_ESM.xlsx-All_gene_lists_GMT_13-Unnamed_267
Caption: 2.0-fold change (fc) and adjusted FDR of p < 0.05 (Fig. S1B and Table **S3**)  Table S3

Genes (9): CDK12, FGF2, GSTM3, MALL, NXPH3, ROPN1B, SHROOM4, UBXN10, ZNF695
Column: 41419_2023_5908_MOESM12_ESM.xlsx-All_gene_lists_GMT_13-Unnamed_268
Caption: 2.0-fold change (fc) and adjusted FDR of p < 0.05 (Fig. S1B and Table **S3**)  Table S3

Genes (9): ANKRD29, CACNB1, CPEB1, DST, IL12RB2, KCNG1, PSD3, SLC26A7, STON2
Column: 41419_2023_5908_MOESM12_ESM.xlsx-All_gene_lists_GMT_13-Unnamed_269
Caption: 2.0-fold change (fc) and adjusted FDR of p < 0.05 (Fig. S1B and Table **S3**)  Table S3

Genes (8): CPXM1, FREM1, GYG2, KLRC1, MED24, MMP17, MOGAT2, PDE1B
Column: 41419_2023_5908_MOESM12_ESM.xlsx-All_gene_lists_GMT_13-Unnamed_270
Caption: 2.0-fold change (fc) and adjusted FDR of p < 0.05 (Fig. S1B and Table **S3**)  Table S3

Genes (9): ACADSB, DDIT4, DENND2B, IFI44, MELK, RND1, STARD10, TM4SF1, TMEM130
Column: 41419_2023_5908_MOESM12_ESM.xlsx-All_gene_lists_GMT_13-Unnamed_271
Caption: 2.0-fold change (fc) and adjusted FDR of p < 0.05 (Fig. S1B and Table **S3**)  Table S3

Genes (9): ABAT, CHRNA5, FERMT3, INMT, INPP5J, LASP1NB, MRPS30, PIM2, TSPYL5
Column: 41419_2023_5908_MOESM12_ESM.xlsx-All_gene_lists_GMT_13-Unnamed_272
Caption: 2.0-fold change (fc) and adjusted FDR of p < 0.05 (Fig. S1B and Table **S3**)  Table S3

Genes (9): ADAMTS16, AIM2, ARHGAP26, CENPW, DCPH1, DRC3, EFNA5, LRRC17, NANOS1
Column: 41419_2023_5908_MOESM12_ESM.xlsx-All_gene_lists_GMT_13-Unnamed_273
Caption: 2.0-fold change (fc) and adjusted FDR of p < 0.05 (Fig. S1B and Table **S3**)  Table S3

Genes (8): GSTP1, PFKP, PLIN4, PRR11, RAB36, TRABD2B, VSTM2L, XBP1
Column: 41419_2023_5908_MOESM12_ESM.xlsx-All_gene_lists_GMT_13-Unnamed_274
Caption: 2.0-fold change (fc) and adjusted FDR of p < 0.05 (Fig. S1B and Table **S3**)  Table S3

Genes (9): C9orf152, CDC20, DCN, H3C15, HCAR1, NAV3, PRF1, TNS1, ZNF215
Column: 41419_2023_5908_MOESM12_ESM.xlsx-All_gene_lists_GMT_13-Unnamed_275
Caption: 2.0-fold change (fc) and adjusted FDR of p < 0.05 (Fig. S1B and Table **S3**)  Table S3

Paper: PMC10338679 (part 3 of 9)
